Paper: PMC6156470
Source: Rummagene, which extracts columns of genes from supplementary tables. Genes are given as human symbols even where the study used another organism, and not in the table's order.

Column: ACEL-17-e12809.nxml--UniProt
Caption: The proteins that were upregulated in iERM (n = 80) and MH (n = **1**)  Sixty‐six common proteins that present with higher levels in the iERM and MH proteomes than in the DME proteomeiERMP46108CAD12CADH2CSTN1CTND2ITA3LIMA1NTRIPKHA2TARSHQ9UFE4DYH11EPIPLKRT81K22ENEBUPPIP2F179BRHG21SACA1SPG17SSFA2I5P2Q16706APLP1APOEBTDGP126ITM2BNBL1NEC2NRCAMNPTX1TPP1WEE1Q9HCE7ITPR2VGFNRIP1DAPLEVAS1P16870CBPQC1RLITIH5CPVLTM1L1WIF1Q8IVF6ABCF1REV1ERO1AXYLKSET1BGHC2MUC2NR1D2PHF14PXDC2AB12BFAM3CRTBDNRB12BSCFD1SHBGTTLL4
Genes (37): ABCF1, ABI3BP, APLP1, APOE, BSCL2, BTD, C1RL, CCDC88C, CLSTN1, CPVL, EPPK1, ERO1A, FAM3C, ITIH5, ITM2B, ITPR2, ITPRID2, KRT81, LIMA1, MUC2, NBL1, NPTX1, NR1D2, NRCAM, NRIP1, NTM, PCSK2, PHF14, REV1, RTBDN, SCFD1, SHBG, TPP1, TTLL4, VGF, WEE1, WIF1
